Paper: PMC8716558
Source: Rummagene, which extracts columns of genes from supplementary tables. Genes are given as human symbols even where the study used another organism, and not in the table's order.

Column: DataSheet_1.docx-1-Target_Compound
Caption: Click here for additional data file
Genes (23): ANPEP, CCR2, CCR7, CD14, CD163, CD164, CD19, CD27, CD274, CD33, CD36, CD68, CD86, CD8A, CD9, FCGR1A, IL3RA, IL7R, MRC1, PDCD1, PTPRC, SPN, TNFRSF1A

Column: DataSheet_1.docx-2-ADAM17
Caption: Click here for additional data file
Genes (10): AIM2, CCR2, CCR5, CD14, CD163, CD33, CD36, CD38, CD40, TNFRSF9

Column: DataSheet_1.docx-2-CD64
Caption: Click here for additional data file
Genes (11): CD68, CD80, CD86, CSF2RA, CSF3R, CTLA4, CXCL1, CXCL10, IDO1, IL10, IL4R

Column: DataSheet_1.docx-2-IL12A
Caption: Click here for additional data file
Genes (12): CD274, CYBB, IL17RA, IL6, IL6R, LAG3, MMP9, MYD88, NLRC4, PDCD1LG2, RELA, TNFRSF4

Column: DataSheet_1.docx-2-RELB
Caption: Click here for additional data file
Genes (13): S100A12, S100A8, S100A9, SLC7A11, STAT1, STAT3, STAT6, TGM2, TLR2, TLR4, TLR6, TNFAIP6, TNFRSF1B
